Gene lists read by software from the paper's tables and supplementary files (Rummagene). Names were converted to human gene symbols, whatever the organism studied; row order is not kept.

Genes (49): AKR1B1, STIP1, UBE2V1, PHGDH, PSME1, PSMB6, RPN1, RPS10, AZGP1, NQO1, EIF6, LIN28A, TXNDC5, SRSF2, ARF1, CAPZB, VDAC2, CYRIB, CANX, FTH1, SPTAN1, MVP, AGO2, RAB1B, BCAP31, RPS3, IPO5, DCD, PDIA4, CYB5B, EFHD2, NASP, LIN28B, BSG, ANXA3, PUF60, VBP1, PSME2, GLG1, CSE1L, RPL11, ATP1A1, PLIN3, ANXA7, KTN1, PTMA, ACADS, CD40, PLS3
Column: 11658_2024_627_MOESM7_ESM.xlsx-Supplementary_Table_3-Supplementary_Table_the_3_The_mass_spectrometry_result_of_hsa_circ_0000520_pulldown_scored_in_the_top_50

Paper: PMC11378395
